Paper: PMC5200883
Gene lists read by software from the paper's tables and supplementary files (Rummagene). Names were converted to human gene symbols, whatever the organism studied; row order is not kept.

Column: main.nxml--Unnamed_0
Caption: Top 20 genes ranked by highest significance (p-values) for dysregulation in non-lysozyme-treated, surviving cells at 8 h post-wounding (− Lyz), compared to baseline at 0 hCOL3A1VEGFCCD9ITGA2PDGFCMAPK8NFATC2TICAM2IRAK1HMGB1PIK3CDIL6STAPPPVRCD164MAP2K1MFGE8MMECD97CD63
Genes (19): APP, CD164, CD63, CD9, COL3A1, HMGB1, IL6ST, IRAK1, ITGA2, MAP2K1, MAPK8, MFGE8, MME, NFATC2, PDGFC, PIK3CD, PVR, TICAM2, VEGFC

Column: mmc2.docx-0-Gene_Symbol
Caption: Supplementary material
Genes (19): ADAM9, ALDH8A1, BHLHE40, BOD1L1, CCNG2, CD9, CXCR4, FAM3B, GSTM3, HPSE, LYZ, MTPN, NUMA1, P2RY12, PAK2, PRKAA1, RAB11A, RAB8B, TRIO
